Source: Rummagene, which extracts columns of genes from supplementary tables. Genes are given as human symbols even where the study used another organism, and not in the table's order.

Genes (219): SLC1A1, FRMPD4, DGCR6, GRIA3, MARK1, CDK14, MAPK1, CTTNBP2, GSTP1, NLGN1, DLX6, CHD7, NSD1, EXOC4, JMJD1C, RIMS3, NOTCH2, RYR2, CNTNAP2, FGD1, CACNA1C, MAOA, CHRNB2, PQBP1, SEZ6L2, PTCHD1, CNTN3, CDH22, ALDH7A1, HIRIP3, GAD2, CREBBP, CNTN4, CD44, TIMP1, IGF2, PRODH, DLG4, SNAP25, NBEA, ARHGEF6, SNRPN, DCX, PTPRD, UBE3A, FMR1, JARID2, TAC1, ANKRD11, PDZD4, IQSEC2, VASH1, SCN2A, NFIX, ACSL4, PLXNA3, TAOK2, GAD1, AFF2, MIF, DDX3X, YWHAB, XPC, MBD1, L1CAM, EPHA5, ARX, NDN, RAPGEF4, MACROD2, NLGN3, PCDH11X, RIT1, PTEN, SMO, CADPS2, LRFN5, MBD5, MED12, SHROOM2, AGAP1, APCDD1, NPY1R, DLX2, ATP6AP1, GLO1, NRCAM, MCF2, TFPI, STK33, RAB39B, TCN2, CHN1, ASS1, SHANK1, PPP1R3F, ST7, CASK, ST8SIA2, COP1, CACNA1I, TLK1, GRIP1, MID1, ATP2B2, RFX4, MYO16, NRXN1, LEMD3, DCUN1D1, SHANK2, MBD3, ASTN2, CDH9, IFITM3, RB1CC1, BRAF, TMEM47, DOCK4, FBXO33, SUCLG2, PER1, TSC1, NCAM1, GRIN2A, OCRL, DOC2A, KRAS, RPL10, KDM5C, RAI1, MAP2, TSPAN7, SPP1, DLGAP2, HCFC1, LZTS2, MKKS, PCDH19, ABAT, EPHB6, KIAA1586, STS, GNPTAB, SSBP1, GABRA4, GPR139, DLX5, MFSD6, OSBPL6, APOE, ALDH5A1, CDKL5, BCL2, CEP290, DAB1, PLXNA4, SLC9A9, GPD2, PTPRN2, NF1, ARNT2, DMPK, GABRB1, ATRX, TSPAN12, SYNGAP1, TLE2, SERPINH1, GABRB3, CTSD, PAFAH1B1, SDF2L1, DHRS3, TSC2, MAOB, TMEM98, SATB2, LRRC1, DCC, PRKN, PSD3, NRXN2, HLA-A, CLCN4, ATP6AP2, DLX1, NIPBL, SLTM, LAMC3, TBR1, MEF2C, MCM7, SCN1A, GFAP, WNK3, MDGA2, KDM4C, SLC9A6, GLRB, AVPR1A, GRIA2, MTHFR, CNKSR2, PUM2, APC, PTPN11, COMT, BAIAP2, RBFOX1, TLK2, TAF1C, SDC2, USP9X, ID3, SHISA9, ATP1A2, PRRT2, DPP10
Column: 12031_2015_641_MOESM5_ESM.xls-Sheet1-Unnamed_2

Genes (206): GRIA3, SHANK2, PTPRN2, GLRA3, NDUFA5, TMEM98, DGCR6, CHRNA4, TCN2, GDI1, DGCR2, MEF2C, KCND2, GLO1, GABRA5, NRXN1, EPHB6, UPF3B, ATP6AP2, XPC, NRXN2, EPHA5, PRKCB, MAPK1, NBEA, NRCAM, GABRG3, KDM5C, SMO, ATRX, KRAS, SCN2A, CACNA1I, TAF1C, GABRA4, ROBO2, MAP2K1, SLTM, ARID1B, PDE4A, COMT, APOE, ATP2B2, CNKSR2, FBXO33, CARHSP1, CLDN5, JMJD1C, GLRB, SPP1, SLC25A12, CDH9, SERPINH1, NDN, ALDH7A1, MET, RYR2, MAOB, SCN1A, DHRS3, ATP1A2, EHMT1, DAPK1, CDK14, PCDH9, PTPRD, CACNA1G, MKKS, MCM7, GABRG1, MYO1D, TBR1, RFX4, TMEM130, GRIP1, IFITM3, RIMS3, PCDH19, GSTP1, LRRN3, DOC2A, NPY1R, SLC9A6, GRIA2, LRRTM3, LRATD1, SYT17, ATP6AP1, APCDD1, HLA-A, MAOA, GNPTAB, MYO16, SDF2L1, LZTS2, SYN1, GPM6B, SNAP25, DPP6, HIRIP3, HRAS, SLC9A9, SLC1A1, CADPS2, MFSD6, NOS1AP, RB1CC1, TLK1, PTS, PLXNA4, FMR1, PTPN11, BRAF, MIF, DLG4, TAOK2, CNTN4, GTF2I, ASIC2, BAIAP2, CHN1, STX1A, PAFAH1B1, TUBGCP5, PRKN, CNTNAP5, NOTCH2, CDKL5, TLE2, HAT1, CACNA1C, SEZ6L2, PUM2, RAI1, MCF2, MARK1, SHANK1, ACSL4, PQBP1, SNRPN, SATB2, CHD7, CLCN4, DPP10, DMPK, APBA2, GABRA2, ARNT2, RBFOX1, CREBBP, DAB1, IQSEC2, GFAP, NFIX, SUCLG2, RAB11FIP5, GRIN2A, OCRL, CDH10, DLGAP2, SYNGAP1, WNK3, ANKRD11, UBE3A, FOXG1, DCC, SLC25A13, SLC4A10, YWHAB, L1CAM, GABRB3, DRD5, MED12, MAP1A, CHRNB2, PLXNA3, PRODH, RPL10, PDZD4, NPTX2, KCNMA1, BCL2, CNTNAP2, LRRTM4, JARID2, ARX, APC, SYPL1, TIMP1, SLC38A5, DOCK4, NLGN4X, SEMA4D, HTR2A, NIPBL, GAMT, FRMPD4, NF1, HAPLN4, SSBP1, GAD2, LRFN5, STS, MAP2, SHROOM2, HCFC1
Column: 12031_2015_641_MOESM5_ESM.xls-Sheet1-Blue_Module

Genes (206): PCDH9, FBXO33, TLK1, GABRA4, SUCLG2, FMR1, CDK14, BAIAP2, PTS, CREBBP, RBFOX1, GABRB3, MCM7, CLDN5, DLG4, SLC9A9, CHD7, IQSEC2, JARID2, APCDD1, GABRA5, NDN, CDH10, PTPRN2, RAI1, MYO1D, CLCN4, STS, LRRN3, RIMS3, RB1CC1, GLO1, GRIA2, SHROOM2, HTR2A, GAMT, KCNMA1, GDI1, DPP10, SPP1, CNTNAP2, EHMT1, PDZD4, DOCK4, DGCR2, CHRNB2, ARNT2, ASIC2, KRAS, WNK3, GFAP, LZTS2, MCF2, SMO, SHANK1, NBEA, NIPBL, LRFN5, ANKRD11, ATP2B2, TBR1, STX1A, KDM5C, ALDH7A1, HAT1, PQBP1, MEF2C, RFX4, GABRG1, DLGAP2, ATP6AP2, DCC, SLC1A1, DMPK, SCN2A, DPP6, TCN2, ARID1B, GNPTAB, PRKN, CADPS2, PAFAH1B1, MIF, SLTM, OCRL, HRAS, NOS1AP, HIRIP3, PLXNA4, NDUFA5, FOXG1, TIMP1, SDF2L1, RPL10, PDE4A, CACNA1G, TLE2, PCDH19, GAD2, NLGN4X, DRD5, PLXNA3, MET, CNTNAP5, FRMPD4, PTPRD, TAOK2, CDH9, MARK1, APC, UPF3B, ATP6AP1, MED12, GRIA3, CARHSP1, RAB11FIP5, LRRTM4, GABRG3, PRKCB, BCL2, BRAF, SLC25A13, SNAP25, ACSL4, GLRA3, CNTN4, KCND2, ARX, GSTP1, APBA2, GPM6B, LRATD1, MKKS, SYT17, NPTX2, GLRB, DGCR6, SLC4A10, PRODH, SHANK2, TMEM130, SEMA4D, GRIN2A, ATP1A2, NRXN2, DAB1, SLC9A6, MAP2K1, MAP1A, ARHGEF26, SERPINH1, XPC, CACNA1C, GRIP1, HCFC1, SYN1, NRXN1, COMT, NF1, SYNGAP1, SLC38A5, CACNA1I, MAPK1, NOTCH2, PTPN11, SEZ6L2, NFIX, MYO16, SCN1A, PUM2, SYPL1, MAOA, SSBP1, SNRPN, YWHAB, L1CAM, MAOB, CHN1, SATB2, NRCAM, ATRX, NPY1R, DAPK1, MAP2, TAF1C, CHRNA4, HLA-A, APOE, EPHB6, CNKSR2, IFITM3, SHISA9, CDKL5, EPHA5, JMJD1C, SLC25A12, TMEM98, RYR2, ROBO2, DHRS3, HAPLN4, GABRA2, UBE3A, LRRTM3, MFSD6, DOC2A
Column: 12031_2015_641_MOESM5_ESM.xls-Sheet1-Unnamed_5

Genes (96): CACNA1G, CDH10, GPX1, GLRB, APCDD1, DGCR6, CLDN5, PRODH, DCUN1D1, JMJD1C, UBE2H, KDM5C, POMGNT1, RYR2, IFITM3, ATP2B2, DAPK1, APOE, XPC, TSC2, CHN1, NBEA, GRIA3, NRXN2, PUM2, TSPAN12, TBR1, TSC1, SMO, ALDH5A1, DMPK, SYN1, MAPK3, ABAT, STK33, ARID1B, SLC4A10, RPS6KA2, HLA-A, LZTS2, SLC25A12, MBD5, RB1CC1, PQBP1, SEZ6L2, EPHB6, EHMT1, SHANK2, CREBBP, APC, RAI1, OPCML, MAP2, MIF, PLXNA3, SSBP1, PCDH9, MCM7, COMT, HCFC1, CHD7, NIPBL, NCAM1, GAMT, TIMP1, CACNA1C, PRKCB, TAF1C, YWHAB, ATRX, MARK1, SCN2A, NRCAM, NF1, ATP1A2, SUCLG2, GSTP1, GABRB3, DRD4, FBXO33, SLC9A6, NLGN4X, NRXN1, USP9X, ADORA2A, NSD1, ANKRD11, DNAJC10, JARID2, GRIA2, VASH1, UBE3A, LEMD3, L1CAM, PTPRD, ROBO1
Column: 12031_2015_641_MOESM5_ESM.xls-Sheet1-Red_Module

Genes (96): APC, XPC, ATRX, NTM, SUCLG2, SLC25A12, MARK1, SSBP1, PLXNA3, APOE, NIPBL, JMJD1C, GABRB3, GRIA2, RYR2, SYN1, CLDN5, SLC9A6, YWHAB, SLC4A10, DRD4, PRODH, TAF1C, DAPK1, PCDH9, ABAT, ATP2B2, TBR1, ALDH5A1, MCM7, NCAM1, LEMD3, CACNA1G, MAP2, RB1CC1, CACNA1C, APCDD1, PQBP1, SHANK2, MIF, GAMT, JARID2, IFITM3, EHMT1, GPX1, SCN2A, NRXN2, SEZ6L2, USP9X, KDM5C, UBE2H, HLA-A, HCFC1, ANKRD11, GLRB, GRIA3, TSPAN12, SMO, RAI1, PUM2, CDH10, TSC2, CHD7, RPS6KA2, MAPK3, DMPK, NBEA, DCUN1D1, ROBO1, UBE3A, CREBBP, GSTP1, NF1, LZTS2, MBD5, DGCR6, COMT, NRXN1, NLGN4X, NRCAM, L1CAM, VASH1, FBXO33, ADORA2A, PTPRD, CHN1, POMGNT1, ATP1A2, STK33, TIMP1, NSD1, DNAJC10, TSC1, PRKCB, EPHB6, ARID1B
Column: 12031_2015_641_MOESM5_ESM.xls-Sheet1-Unnamed_8

Genes (452): KIAA1586, CACNA1H, SDF2L1, SERPINH1, CEP290, XPC, CD44, APOE, TAC1, TAOK2, L1CAM, DGCR2, ST8SIA2, HDAC6, CYFIP1, OPCML, BCL2, DIPK2A, MCPH1, ZNF622, ROBO2, SCN2A, RIT1, DCUN1D1, VIPR2, ROBO3, NSMCE3, FMR1, PTEN, NFIX, GLRA2, PQBP1, NTF3, HSD11B1, PCDH10, TH, GABRA4, EHMT1, RAB11FIP5, DGCR6, CDH9, CHRM5, CBS, NSD1, METTL22, CNTNAP2, YWHAE, DCX, HMGB1, BAIAP2, ABCC1, CADM1, PTS, NPTX2, GLO1, PTPRN2, OCRL, NRP2, CHD7, MAOB, ADH5, NLGN4X, CCN1, SUCLG2, HSPA6, PLN, SEMA5A, CHI3L1, RYR2, PAX6, PRRT2, SLTM, MED12, IGF2, DMPK, NRXN1, ARHGEF6, FEZF2, LRRC1, FOXG1, GSG1L, TSPAN12, PLAUR, LRRN3, HERC6, DCC, PSD3, CACNA1G, FEZF1, HAPLN4, KLHL21, PCDH9, DRD4, DLGAP2, GABRA5, PCYT1B, DLX5, PRKCB, CNTN3, KCND1, CTNNA2, FGD1, HSPB8, KRAS, JMJD1C, RAI1, NRCAM, UBE3A, DAO, BRAF, MTNR1A, NPY1R, MKKS, LRRTM4, CTTNBP2, GRIPAP1, VASH1, CASK, JMJD6, AHI1, GRIN2B, CTSD, BICDL1, MID1, NIPA2, HLA-A, NTRK3, LAMB1, SHANK1, ZNF214, HAT1, GAMT, TRO, ADSL, USP9X, NCAM1, DLX6, COP1, BCL6, CNKSR2, PTGS2, KCND2, AP1S2, CNR1, CHRNB2, NDN, CTNNA3, CASP3, WNT2, NTNG1, MBD2, EXT1, CDH22, NDP, TGM3, PTPRD, SPP1, PRKX, DLX2, VIP, RPL10, NLGN4Y, STS, DNER, AVPR1A, TSC1, SH3KBP1, TAF1C, YWHAB, HTR7, CALCA, OPHN1, CADPS2, DDX3X, SLC1A1, TMEM47, KDM4C, NOS1AP, SLC25A13, KCNMA1, TSN, HNRNPH2, SATB2, DYNLT3, OSBPL6, MARK1, SHANK3, WNK3, FOXP2, GRIK2, GALNT18, GPM6B, RBFOX1, TLE2, OXT, EIF4E, RIMS3, PLXNA4, SLC25A12, SPON2, DPP6, MTHFR, CDK14, STK33, COMT, STX1A, CHN1, GATA3, GPX1, PRKN, SYT17, REEP3, POMGNT1, GNPTAB, SERPIND1, TIMP1, BDNF, MYH11, FTSJ1, MAP2, NLGN1, RAB39B, NIPBL, SSBP1, SHROOM2, MBD3, GCLC, RPS6KA3, ATP10A, PRLR, GPD2, SLC38A5, NLGN3, NDUFA5, PER1, SEMA4D, GRIN2A, TFPI, ARNT2, DHRS3, UBE2H, TMEM98, ATP6AP2, SLC4A10, ASIC2, HTR2C, MACROD2, ASTN2, PAX3, RAPGEF4, PCDH19, DLG4, AFF2, SLC16A3, NOS1, IMMP2L, CLDN5, GAD1, AGAP1, FLT1, SCT, DOC2A, DOCK4, MAP2K3, ANKRD11, TCN2, SEZ6L2, PLD5, EPHB6, NF1, CLCN4, MBD1, CACNA1I, ST7, APBA2, GDI1, TBR1, LZTS2, MIF, ERBB4, GRIP1, ATP2B2, EGR2, ADORA2A, DRD3, CUX1, IFITM3, ROBO1, HCFC1, LRRTM3, ARID1B, CNTN4, AUTS2, ATP1A2, PDE4B, GPR139, IFI16, GABRA2, ALOX5AP, MBD4, LHFPL3, NTRK1, SYPL1, HTR1B, UBE2L3, PTCHD1, SLC9A6, FABP7, ESRRB, TLK1, PPP1R3F, RB1CC1, ALDH7A1, NIPA1, MYO1D, MCF2, GSTP1, TUBGCP5, EXOC4, CHRNA4, ADA, APCDD1, HLA-DRB1, PDE4A, NPAS2, GPR173, INPP1, TSPAN7, MFSD6, HILPDA, FRMPD4, GABRG3, KDM5C, IRAK1, CEP41, HS3ST5, TMEM130, SNRPN, GRIA2, GRM8, GRIA3, SCN1A, PAFAH1B1, DLX1, PLXNA3, SYNGAP1, CREBBP, OMG, GTF2I, ATRX, SYN1, NBEA, CDH8, SRSF3, ROBO4, FOXP1, SGSH, GABRB3, LEMD3, PTPN11, MAPK1, JARID2, SHANK2, DNAJC10, FHIT, DPP10, MECP2, GNAS, ARX, PRL, IQSEC2, PDZD4, ATP6AP1, ACSL4, PSMD10, DAB1, LAMC3, LRFN5, GAD2, ING3, SLC6A8, HIRIP3, MAP1A, FABP5, ASS1, F13A1, DRD5, NPY5R, GLRB, MAOA, PCDH11X, CDH10, ID3, ZNF385B, MDGA2, SMO, SDC2, CDKL5, RPP25, GLRA3, MBD5, SLC7A5, ALDH5A1, CACNA1C, GABRG1, CARHSP1, TSC2, NOTCH2, GFAP, ABAT, NGF, ELN, SNAP25, ZSCAN25, APC, TSPOAP1, DHCR7, SLC9A9, BLMH, EPHA5, DAPK1, FBXO33, PRODH, GADD45B, MET, MAP2K1, HRAS, MEF2C, UPF3B, RORA, MCM7, AHCYL2, OPRM1, RPS6KA2, RFX4, RNF8, PUM2, RELN, TLK2, GRIN3B, CNTNAP5, MYO16, HTR2A, NRXN2, GSTM1, LRATD1, GABRB1, DRD1, STK39, MAPK3, GALNT13, EN2
Column: 12031_2015_641_MOESM11_ESM.xls-Sheet1-Gene_Symbol
Caption: genes were discarded. The final ASD list consisted of 455 ASD susceptibility genes (Table **S7**)  ASD list. A table listing the 455 genes forming the list of ASD candidate genes in our study. (XLS 64 kb)

Genes (447): CHRNA4, SLC1A1, SDC2, OXT, MBD3, RPS6KA2, DDX3X, GCLC, NLGN1, APOE, STS, NIPA2, PLXNA4, PTPRD, ARNT2, HDAC6, PCDH11X, TAF1C, PTEN, LEMD3, IMMP2L, ZNF214, GAMT, CLDN5, MAP1A, GDI1, GRIPAP1, CDH8, DLX6, GLRA3, METTL22, GABRA2, PCYT1B, GABRB3, DAPK1, MED12, NSMCE3, UPF3B, DCX, TIMP1, NLGN4X, SLC25A12, ESRRB, GADD45B, FBXO33, DGCR2, SLC7A5, AHI1, GATA3, HLA-DRB1, MCM7, ATP6AP2, CARHSP1, MBD1, SDF2L1, TLK2, DHCR7, CACNA1C, GSTP1, HNRNPH2, TSC1, FABP7, UBE3A, INPP1, HLA-A, SPON2, BRAF, NPY5R, NLGN4Y, GRIP1, GSG1L, SEMA4D, DMPK, JARID2, PRODH, STX1A, MKKS, PQBP1, SLC4A10, IRAK1, DAO, SLC25A13, KCND1, RPL10, RIMS3, FEZF1, NTRK3, TAOK2, COMT, EHMT1, TLK1, ID3, BCL6, HSD11B1, COP1, SYPL1, MDGA2, CNTN4, RIT1, ROBO3, HAPLN4, ZNF385B, FEZF2, CDKL5, GALNT13, SSBP1, SPP1, DLX2, MEF2C, CD44, ALDH7A1, LZTS2, BLMH, EPHB6, PSMD10, SLC6A8, NBEA, PRKCB, STK33, LAMB1, RFX4, APCDD1, RAB39B, HERC6, GAD1, MTHFR, NF1, ST8SIA2, FRMPD4, CHI3L1, FTSJ1, PCDH10, RAPGEF4, MYO16, DGCR6, ROBO2, PSD3, NOS1, ABCC1, TMEM130, NSD1, ROBO4, GABRA5, DPP10, TSPAN7, PCDH19, GPX1, FABP5, IQSEC2, NDUFA5, CHRM5, SGSH, SATB2, SEZ6L2, ATP10A, TFPI, TBR1, FLT1, NFIX, CCN1, GRIA3, XPC, L1CAM, KDM4C, DPP6, LAMC3, GAD2, ALOX5AP, CEP41, NIPA1, GLRB, HSPA6, UBE2L3, PDZD4, PER1, VIPR2, MYO1D, NGF, GFAP, MCF2, TSPOAP1, TCN2, EXT1, OSBPL6, CHD7, CTNNA2, REEP3, CEP290, FOXP2, HTR2C, JMJD1C, GRM8, MET, CASK, MAPK3, ARHGEF6, AGAP1, PTS, CHRNB2, MYH11, ADH5, ATP2B2, TSPAN12, MTNR1A, DLX5, NLGN3, MCPH1, PAX3, HCFC1, PRKX, MFSD6, EN2, BICDL1, ZSCAN25, RPS6KA3, SUCLG2, CNTNAP5, DOCK4, RAI1, ELN, KDM5C, F13A1, SYT17, ADSL, NRP2, TMEM47, ARID1B, GLRA2, KRAS, HSPB8, LRRC1, CLCN4, LRRTM3, TSC2, GPR173, SNAP25, DOC2A, ATP1A2, DYNLT3, DNER, ASTN2, ERBB4, NCAM1, MAP2K3, HTR7, ATP6AP1, UBE2H, CADM1, MAP2, CNTNAP2, OPRM1, TSN, TAC1, PUM2, MBD2, CASP3, MAPK1, CTSD, ZNF622, MIF, GPR139, CACNA1H, SCT, SHANK1, CACNA1G, AFF2, PAX6, NDN, KLHL21, SLC38A5, DCC, VIP, ABAT, PRRT2, MECP2, DHRS3, SEMA5A, DLX1, HTR1B, ACSL4, AUTS2, CDH22, NRXN2, DRD1, NPTX2, JMJD6, ST7, DRD4, PPP1R3F, PDE4A, NOTCH2, HTR2A, FOXG1, PLD5, TGM3, RAB11FIP5, AVPR1A, KIAA1586, RORA, EGR2, NOS1AP, HAT1, NDP, GNPTAB, LRFN5, KCND2, CDH9, VASH1, FHIT, MBD5, PLAUR, SERPIND1, TH, NTNG1, STK39, WNK3, GRIK2, LHFPL3, CDK14, GABRG1, SLC16A3, DRD5, FOXP1, GRIN2A, ADA, CACNA1I, GABRG3, SLC9A9, IFI16, KCNMA1, LRATD1, PAFAH1B1, DAB1, MAP2K1, GLO1, LRRN3, ATRX, SERPINH1, GSTM1, ARX, SHANK2, NTRK1, CHN1, PDE4B, SCN1A, ASIC2, GABRA4, CALCA, NTM, EXOC4, SYN1, POMGNT1, GPD2, EPHA5, PTPN11, AP1S2, RB1CC1, ASS1, FMR1, CTTNBP2, PTCHD1, SLTM, PCDH9, PRLR, PTGS2, RNF8, LRRTM4, SCN2A, HILPDA, DRD3, EIF4E, ING3, FGD1, GALNT18, SRSF3, APC, RELN, CBS, CTNNA3, RPP25, ALDH5A1, PLN, SLC9A6, APBA2, NPAS2, GRIN3B, MID1, PRL, OMG, SHROOM2, NTF3, MAOA, CNKSR2, RBFOX1, GRIA2, DLG4, DIPK2A, SYNGAP1, OPHN1, TMEM98, ARHGEF26, SH3KBP1, GNAS, GPM6B, CNTN3, GABRB1, CDH10, ANKRD11, MARK1, DCUN1D1, NRXN1, YWHAE, ROBO1, PTPRN2, IGF2, MAOB, PLXNA3, SMO, BAIAP2, USP9X, DLGAP2, NRCAM, IFITM3, TLE2, PRKN, CREBBP, DNAJC10, SNRPN, RYR2, TRO, WNT2, OCRL, BDNF, HMGB1, HIRIP3, NPY1R, CADPS2, AHCYL2, CNR1, BCL2, YWHAB, MACROD2, NIPBL, SHISA9, ADORA2A, HRAS, MBD4
Column: 12031_2015_641_MOESM11_ESM.xls-Sheet1-Ensemble_ID

Genes (163): CNTROB, MAP2K7, SMG9, COL6A1, UNC45A, RTEL1, FRMD8, ZNF710, TMEM39B, NDOR1, ATOSB, H2AX, ZACN, CCDC9, RSAD1, TOR2A, PHLDB1, ENKD1, ARHGEF10L, ANKS3, FCSK, KHNYN, CUX1, SLC29A2, TRIM65, DND1, GTPBP2, GATAD2A, HSD3B7, DPH7, GAA, CDR2L, ZNF219, KLHL17, GTF3C5, ATF6B, ZNF687, GYS1, RBM38, TMEM259, PACS2, HEXD, ZSWIM8, FIZ1, HOMER3, TOP3B, TYK2, SCRIB, PIDD1, ZBTB17, EGFL8, LMF2, PCIF1, POLM, SCAP, ARAP1, PEX6, SLC75A1, SYMPK, TRABD, CLASRP, SHPK, H6PD, HIP1R, CCDC22, KRI1, SLC38A12, USP36, FBXL12, LLGL1, TESK1, ZNF672, PLEKHM1, STARD3, CHTF18, MKNK2, DHX34, GPC1, RNF31, TBC1D16, TAF1C, KMT5C, MICAL1, CCDC61, LENG8, KIAA1614, FBXL6, NOP2, ALDH16A1, TBKBP1, MTG2, LTBP3, MEPCE, TEKTIP1, ARHGAP27, CC2D1A, REPIN1, TNFRSF6B, ATAD3B, DNM2, EXD3, PGAP2, QTRT1, SLC12A9, ZNF446, TBL3, RAD9A, RCE1, SKOR1, HAUS5, LAMA5, AMIGO3, ELAC2, MYO9B, ASB16, ACKR1, LONP1, PAK4, CLDN15, PLK1, DHX16, SPG7, HDAC6, NFATC2IP, NOP14, PAQR7, ZNF276, CDC37, ORMDL3, MBD6, KLC3, MAVS, SLC9A3, SDF4, CRTC2, LZTS2, CIZ1, CCS, ZGPAT, TMEM94, TEPSIN, PVRIG, EFS, DCPS, MOGS, P3H1, C1orf35, LRCH4, CATSPERG, ARRDC1, DDX27, SLC27A1, ZNF296, STX10, SNRNP70, UCKL1, TNIP1, INTS3, ENTR1, SLC38A10, SLC25A29, USP21, OBSL1
Column: 12031_2015_641_MOESM9_ESM.xls-Sheet1-Module1
Caption: (Fig. S3). The genes comprising each of the 32 modules are listed in Table **S5**  Modules of whole-genome molecular interaction network. A table listing member genes of the 32 modules of the transcriptome-wide molecular interaction network. (XLS 990 kb)

Genes (161): SLC75A1, DCPS, SNRNP70, USP21, LONP1, FBXL12, MAVS, SLC25A29, HDAC6, ARHGAP27, LZTS2, HIP1R, CRTC2, TRIM65, OBSL1, STX10, TEKTIP1, CCDC61, MEPCE, CCDC22, KRI1, RNF31, DPH7, CDR2L, PVRIG, ZNF296, RSAD1, LLGL1, AMIGO3, MBD6, TMEM259, ZNF446, CLDN15, TBKBP1, CDC37, PLEKHM1, KIAA1614, MKNK2, ZGPAT, ARHGEF10L, EXD3, ZNF219, CCS, STARD3, SDF4, SCRIB, REPIN1, ENTR1, ZNF672, TYK2, ZBTB17, SPG7, FRMD8, SLC38A12, PAQR7, SCAP, MOGS, TRABD, GPC1, GTPBP2, CHTF18, EFS, TOP3B, PIDD1, ENKD1, DNM2, LTBP3, UCKL1, CCDC9, MAP2K7, ARRDC1, TOR2A, TNIP1, PLK1, KLC3, ARAP1, NFATC2IP, TAF1C, DHX16, SLC27A1, SEPTIN9, TMEM94, MYO9B, C1orf35, SHPK, PHLDB1, MTG2, PACS2, H2AX, GTF3C5, FCSK, CATSPERG, DDX27, CIZ1, GYS1, PAK4, GAA, RAD9A, PCIF1, TESK1, TBL3, TNFRSF6B, SPPL2B, ATF6B, ALDH16A1, QTRT1, TMEM39B, FBXL6, CC2D1A, ACKR1, ANKS3, PGAP2, CLASRP, HEXD, DHX34, RBM38, TEPSIN, UNC45A, ORMDL3, H6PD, USP36, LMF2, ZNF276, KMT5C, POLM, LAMA5, ELAC2, LENG8, SYMPK, MICAL1, ZSWIM8, EGFL8, SLC29A2, ZACN, HOMER3, RCE1, SLC38A10, NDOR1, PEX6, ZNF687, KHNYN, ATOSB, ASB16, GATAD2A, SLC12A9, LRCH4, TBC1D16, KLHL17, SKOR1, FIZ1, NOP2, ZNF710, P3H1, CNTROB, COL6A1, SLC9A3, SMG9, NOP14, HSD3B7, ATAD3B, FAM193B
Column: 12031_2015_641_MOESM9_ESM.xls-Sheet1-Unnamed_2

Genes (221): CATSPERD, MND1, MOB1A, PABPC5, ESCO2, ASCC1, KIF11, CPNE3, CLDN2, NAMPT, MEST, DLK1, ZBTB1, LHX8, PGM2, ABCB7, CGA, CHCHD3, GPC6, IFNAR2, ZNF107, PCDH11Y, RIBC2, PPP1CC, NLGN4Y, ZNF474, RAP1B, CDC20B, HBP1, MTSS1, MSTN, KDELR2, RAD51AP1, SRP9, CDH11, CHKA, GNG12, ISL1, CCDC33, FAM114A2, DSG2, SPRTN, GATA3, GPR101, SLC23A1, STOML3, TMSB4Y, MYO3A, RSPH6A, PLEKHF2, SKA3, CEP70, PRLR, GSTA3, ZNF229, OSBPL9, STRADB, TWF1, DMBX1, VWA3B, SHCBP1, PAWR, MIS12, PGGT1B, PGM3, TEX9, DRD3, FOXB1, CLDN19, CMKLR2, SNX6, STON1-GTF2A1L, TANK, TFAP2D, OTP, ARL13B, MME, TMEM168, SMARCA5, DDX3Y, LDAH, ZFYVE16, ARFIP1, LRRIQ1, IFI16, PROM1, KDM5D, SNTN, ZFY, CENPC, TMEM67, IMPACT, SAR1A, ME2, SOAT1, PRSS12, SLC16A1, INTU, CLEC3A, NPPB, RBBP4, HAUS6, CC2D2A, SLC35F5, EIF1AY, SDCBP, CMTM6, INTS13, CNGA3, ARMC3, GBX2, BRS3, CRISPLD1, C1orf87, FREM2, DZIP1, SHOX2, USP9Y, ARHGAP18, POGLUT3, UBXN4, DCAF12, STON1, DOCK11, LRRCC1, EFHC1, BAZ1A, DHX40, DNAAF4, EXO1, CCDC152, SPATA17, PEX11A, IL10RB, SLC25A24, TMX1, IFT88, SMAD1, AADAT, ABCD3, FUBP3, FEZF1, SLC5A7, FANCI, CHST9, ODAD2, CENPO, NEUROD4, SAXO6, DPY19L3, CNMD, LRRC71, TRAM1L1, GTF2F2, DNAI4, PAICS, DRC9, NTRK1, CIMIP1, SH3GLB1, SKP2, TSPAN6, SLC18A3, MBOAT2, CFAP43, NTS, AURKA, ROR1, SLC35D3, PROS1, RGS9, SLC47A2, NRP1, PPIL6, MGAT4C, PDGFD, TNFRSF19, CYP19A1, WDR38, PDCD4, PITPNC1, ACVR1, SMAD2, ATAD2, HOATZ, PRELID3B, HSPD1, PARP1, BARD1, ROBO1, ERP44, KCNE5, CDC73, BNIP2, CMTR2, IFT56, SLITRK6, RRAS2, CHRNA3, C1QL4, CLDN1, RDX, CDC23, INTS14, NEK3, DUS4L, TMEM39A, DNAI2, GYG2, HAUS8, SLC16A9, RPS4Y1, NEK11, RAVER2, STYX, TNFAIP8, CLSPN, SIX3, EPCIP, SCAF11, C22orf15
Column: 12031_2015_641_MOESM9_ESM.xls-Sheet1-Module2

Genes (228): GPR101, IFI16, RACGAP1, PRSS12, C1QL4, PAICS, FANCI, PEX11A, PAWR, SPATA17, CIMIP1, CPNE3, NRP1, IFT88, MYO3A, SKA3, RPS4Y1, DNAI4, EIF1AY, DSG2, PGGT1B, ARHGAP18, SRP9, OTP, ATAD2, DRD3, LHX8, INTU, SLITRK6, SMAD2, NEUROD4, SPPL2A, ROBO1, FREM2, CEP70, SLC23A1, GSTA3, SCAF11, SLC35D3, HOATZ, FAM114A2, ABCB7, RAD51AP1, CENPC, GATA3, IFT56, LDAH, C1orf87, AURKA, ARL13B, CMTR2, CHST9, DMBX1, TFAP2D, TMSB4Y, PROS1, TNFRSF19, NEK11, ZFYVE16, FEZF1, GNG12, PPP1CC, DDX3Y, FUBP3, CFAP43, IKBIP, EXO1, CC2D2A, RAP1B, NAMPT, USP9Y, PRLR, CENPO, MME, KIF11, ROR1, SOAT1, RSPH4A, TANK, CLSPN, ZBTB1, NTRK1, CCDC33, SHOX2, KCNE5, STRADB, ACVR1, RBBP4, CATSPERD, SNTN, TMX1, KDM5D, SLC5A7, PROM1, SLC16A9, POGLUT3, BAZ1A, SDCBP, GTF2F2, TWF1, IFNAR2, DRC9, NLGN4Y, IMPACT, SLC16A1, TBCK, STON1, DTHD1, PGM2, CYP19A1, TNFAIP8, PARP1, MEST, INTS13, STYX, STOML3, RRAS2, CDC73, SNX6, RGS9, ZNF107, SKP2, CMKLR2, CMTM6, SMARCA5, ESCO2, DNAI2, VWA3B, PLEKHF2, PRELID3B, ABCD3, NEK3, CDC23, CCDC152, CNMD, ARMC3, DLK1, IFT70B, FOXB1, LRRC71, HAUS6, MSTN, CGA, CDC20B, EPCIP, SLC35F5, TSPAN6, CLDN19, CHRNA3, OSBPL9, ERP44, CRISPLD1, INTS14, TMEM39A, GPC6, MTSS1, DHX40, HBP1, UBXN4, SIX3, ODAD2, RAVER2, GBX2, HSPD1, TMEM168, ASCC1, SLC47A2, LRRCC1, GYG2, PGM3, PCDH11Y, CNGA3, MGAT4C, DCAF12, ZFY, RIBC2, TRAM1L1, BRS3, DOCK11, C22orf15, MND1, CHCHD3, AADAT, SHISAL2B, MBOAT2, CLEC3A, DPY19L3, SLC18A3, TMEM67, NTS, ZNF474, CLDN1, NPPB, SAXO6, PPIL6, RDX, MOB1A, MIS12, CHKA, IL10RB, ME2, SH3GLB1, PDCD4, TMEM254, SAR1A, MARCHF5, STON1-GTF2A1L, PDGFD, PITPNC1, LRRIQ1, SLC25A24, SPRTN, HAUS8, BNIP2, DUS4L, DZIP1, CLDN2, CDH11, SMAD1, ARFIP1, WDR38, ISL1, KDELR2, BARD1, PABPC5, SHCBP1, TEX9, EFHC1
Column: 12031_2015_641_MOESM9_ESM.xls-Sheet1-Unnamed_4

Genes (480): CHIC2, RBM3, ZC3HC1, NUDT1, ABRAXAS1, USP39, ZNF713, EIF4A3, GNL3, GRB14, ZNF627, TBCE, ZNF738, COP1, MSMO1, UBE2D1, UTP18, RXYLT1, MYNN, TEX10, THAP1, SNRPB2, EIF4EBP1, FANCL, CIB2, ZNF230, EIF4A1, KIN, CENPM, MOSPD3, PHOSPHO2, TTI2, NAE1, PHB2, ZNF277, ZNF581, CSKMT, KANSL2, EIF3E, GDAP1L1, COMMD2, XRCC6, PIGC, RFC2, TOP6BL, EBP, PLP2, RPL10A, WDR70, DALRD3, FBXO4, SRM, C1QTNF6, ADPRM, ILF2, HMGN1, CYB5R4, CCDC32, HBA2, HDAC2, TSG101, NIPSNAP3A, APAF1, SLC25A6, RPL3, RPS9, RMC1, PAK1IP1, ST7, NXT1, SCFD1, RPL5, CWF19L1, SMARCD3, SPATA33, TOR3A, RPAIN, NUP35, PTOV1, HILPDA, STK31, DIMT1, IFT52, COMMD3, NRM, RPL12, ALKBH2, CDC20, WFDC2, SNRPA, CSRP2, GPX7, ADPRS, SNRPC, RSL1D1, RFC4, SARNP, WRAP53, HNRNPC, MSRA, ZNF140, NR2C2AP, RBM45, TACC3, TCP1, THUMPD3, NTAQ1, MTG1, CBY1, RPL15, RNASEH2B, PSMD13, KIF22, APEX1, ZNF610, PELO, THRA, HSPA14, KLHL35, MED21, SSR2, DNTTIP2, NIFK, COMTD1, CDC42, MED17, ZNF639, DUSP11, ACAT2, PCID2, GSTA4, SLC35A1, ATRIP, DDX49, CXCR4, TEKT2, ING4, EIF3D, PCNA, RANBP1, OGG1, SEC22A, PAIP1, LSM7, ARMCX6, COPB1, RPS4X, SNRPF, TRMT61B, ZUP1, RPS2, RAB33A, HNRNPL, GRP, CYP2R1, GLT8D2, TMEM218, NME7, NT5DC2, SETD4, PRR19, KATNA1, WDR46, CCDC90B, ESD, TP53RK, AP4B1, INKA1, SETMAR, KARS1, RPL13, GNG8, RPLP1, NUP88, CSTF3, RPL7A, ENO4, DCTN3, CCDC167, GPR19, GPN3, ACBD6, EXOSC9, RPL10, C20orf96, CCT3, RPS14, PHF23, RRAGB, YAE1, HMGN2, RPS5, MAGOHB, WTAP, RPL32, EEF1B2, YEATS4, ARMCX1, BTF3L4, RPL35A, UTP11, RTRAF, GGH, GINS2, PDRG1, MSANTD3, MED28, ZNF630, METTL6, DEDD, RPS6, DDX39A, AIMP2, AHSP, FDFT1, DPH5, LRRC42, TEFM, EXOSC7, CPSF3, ZNF461, HTRA2, UBE2E3, CCDC28B, QRSL1, NPM1, CDKN2AIP, SRR, SNRNP40, MED18, MPPE1, DAXX, RPS29, THNSL1, HBE1, CENPV, SLC24A5, SEC61B, CDT1, CCT8, FANCE, AGBL5, CNIH2, PDCD2L, ADSL, NKAPD1, TIPIN, ARL4A, ARF4, EED, PPP1R14B, ZBED5, OCIAD2, RPLP2, NOA1, ITPA, HBZ, ARHGAP15, TK1, CLP1, UMPS, RAC3, ETNK2, RUVBL1, ERP29, CNOT10, UCP2, RPL18, PRIM1, INTS10, SAYSD1, FSAF1, DDX47, RPL27, TFB2M, ZNF691, PMS1, DUSP12, SSBP2, RPL4, ZNF416, COPZ1, HBM, MIIP, CCT4, ZDHHC6, HPF1, METTL9, LYSMD1, EFCAB7, GNPAT, RPS10, RPL24, IP6K2, ASNSD1, POLB, ERCC8, RARS1, HSD17B7, KBTBD4, TSEN34, RSPH14, DGUOK, TRAPPC2, EIF3M, COTL1, PRMT1, RPN2, ETV2, TTC5, MAGED2, PPP1R15A, MAPK15, ZBED8, CENPW, DNAAF2, RPL14, METTL2A, MEMO1, FBXW9, MDK, MRPL3, HBA1, RPL29, RPL18A, ALAS2, ALKBH1, DYNLT2B, RPS15A, GLA, NSDHL, POLR1D, SAAL1, LYPD6B, EIF3H, RSPH9, ANKRA2, ODC1, TRAPPC4, DBF4, PYM1, DCAF13, TSPAN1, SRSF3, TMEM74B, ISYNA1, CNOT9, BTF3, DDAH2, VRK1, SMARCB1, NCAPH2, PRKRA, LYSET, FKBP7, DUSP9, CCNI, TIGD7, HAUS1, RPS8, MSL3, RPSA2, TRMT5, HAS3, DLL3, PGLS, TIMCC, MORN3, NACA, TUT1, VDAC2, PLRG1, PYCR1, RNF113A, CEP76, EEF1A1, ERGIC3, C1orf174, DYNC2I2, MACROH2A1, PDCD2, PLEKHO1, MAF1, CEBPZ, FASTKD3, WDR54, CCT2, VMA12, HYLS1, RRP9, ZMYND19, TBCCD1, TRNAU1AP, RNF5, EEF1AKMT2, WHR1, MCUB, NARS2, ARG2, DCTPP1, MRPL44, GTF2E2, LRR1, RAD51D, MRPL30, INTS12, DERL2, CCDC71, RPL13A, PPP3CC, CFDP1, AARSD1, CHCHD6, FBL, IMPDH2, LIMD2, NREP, RPL11, TRIM13, ZCCHC10, GJD3, SNRPE, GNB2, OCM, LRRC49, RPL8, THOC5, IGBP1, PPP4C, RACK1, SMNDC1, KATNBL1, TMSB10, NNAT, EVL, CCT7, MAPKAPK5, LRRC61, PRPSAP2, RASGRP2, DYNLT1, COPS7B, ACTL6B, VPS72, ANKRD49, ZNF214, AP4M1, TAF7, RPP30, BPHL, JPT1, LRRC27, MYL4, RPL23, EIF3F, MAD2L2, TUBA1A, RPS18, DDX50, FKBP1B, RPSA, KIAA1586, MED30, MRPS6, EXOSC2, GALE, RARS2, RPS24, TMEM50A, ZBED8L, PCBP2, PUS3, STMN1, ZNF410, SVBP, RPL27A, ANAPC5, EIF3L, FABP5, HDHD5
Column: 12031_2015_641_MOESM9_ESM.xls-Sheet1-Module3

Genes (490): MAPKAPK5, TMSB10, ST7, MAPK15, SNRPE, TEX10, RPL27A, FANCE, INTS12, PDRG1, TOR3A, ETNK2, POLB, RPL29, CCDC90B, RARS2, KBTBD4, LIMD2, ETV2, NAE1, NSDHL, STMN1, JPT1, UBE2D1, OCIAD2, NKAPD1, GGH, RNASEH2B, EIF3H, SCFD1, RPS3A, MORN3, CIB2, DNAAF2, MSRA, AP4B1, DLL3, OCM, ARG2, ENO4, ACAT2, PAIP1, HSD17B7, DIMT1, ARF4, ZNF713, TMEM74B, TACC3, UCP2, THNSL1, KATNA1, RPL10, RSPH14, UBA52, CDT1, LYSMD1, RPP30, CNOT9, BPHL, ASNSD1, DYNLT1, INKA1, RPSA, SNRPA, CYB5R4, DYNC2I2, GRB14, EFCAB7, DDAH2, ANAPC5, ZNF214, FABP5, RAC3, EIF3M, TEKT2, PLRG1, APAF1, WFDC2, PIGC, RPS16, RPL4, HBA1, HYLS1, RPS3, OGG1, RPS18, EEF1A1, PRMT1, LRRC61, SSBP2, PTGES3L-AARSD1, EEF1AKMT2, GSTA4, SETD4, TRMT5, METTL6, GLA, CDKN2AIP, KIN, SARNP, WRAP53, GINS2, KIAA1586, RPS15A, HBM, ZNF410, SSR2, TRIM13, GDAP1L1, ZC3HC1, MDK, FBXW9, CWF19L1, ARMCX1, PSMD13, NUP88, DDX50, KATNBL1, UTP11, SETMAR, VRK1, RPL14, STK31, PTOV1, EXOSC2, THUMPD3, COPB1, BTF3, SMARCD3, EIF3F, TTC5, IP6K2, ZNF581, ZNF627, RFC4, ODC1, SRSF3, PCNA, RPS9, APEX1, RRAGB, FBXO4, ESD, NCAPH2, USP39, ZNF738, ZNF630, NUP35, RPS14, PGLS, CLP1, SMNDC1, RPL10A, HBZ, ALAS2, AIMP2, FANCL, MSMO1, NNAT, TMEM50A, FBLL1, PYCR1, PLEKHO1, RAB33A, ABRAXAS1, TSG101, RBM45, CSTF3, DUSP11, WTAP, CENPV, ACTL6B, RPS10, VMA12, MRPL3, RPL27, ZNF222, CYP2R1, EXOSC9, WDR54, INTS10, CCT3, ERP29, ANKRA2, COMTD1, RSL1D1, HDAC2, NUDT1, CEP76, FDFT1, SAYSD1, NIPSNAP3A, ILF2, DPH5, IFT52, RPS11, NARS2, MOSPD3, CSKMT, PPP1R15A, PCBP2, ARHGAP15, NME7, CHCHD6, PUS3, ALKBH2, MED17, XRCC6, COTL1, AP4M1, NIFK, YEATS4, MPPE1, SNRNP40, ADPRM, PPP1R14B, ZNF416, PRIM1, ZCCHC10, PCID2, RPL18A, CCT2, RXYLT1, PMS1, TSEN34, DDX47, CEBPZ, LRRC42, EIF4EBP1, NACA, TIPIN, MED30, CFDP1, PYM1, TIMCC, ALKBH1, NTAQ1, MACROH2A1, RPS6, VDAC2, MYL4, EIF3L, TUBA1A, PPP3CC, SNRPC, DUSP9, FKBP1B, RPS4X, THAP1, MRPL30, ZNF639, AHSP, KIF22, COMMD3, NR2C2AP, MAGED2, RPS19, VPS72, DCTN3, MEMO1, FBL, RPL6, RPL7A, NOA1, NXT1, PRKRA, EED, EVL, RPL13, COPS7B, CCDC28B, EIF3E, GNB2, TAF7, RBM3, MAD2L2, COPZ1, RPN2, CBY1, CDC20, METTL2A, SNRPD1, SLC35A1, UMPS, TOP6BL, NT5DC2, UBE2E3, PRR19, GALE, HNRNPL, HAS3, RRP9, GPN3, RANBP1, AGBL5, TCP1, TTI2, QRSL1, ING4, SMARCB1, MAF1, SRM, HPF1, RPAIN, RACK1, CCT7, WHR1, TSPAN1, MCUB, DCTPP1, RPS8, ZBED11, DDX39A, DCAF13, GLT8D2, HAUS1, PDCD2, IMPDH2, ADSL, ERGIC3, SAAL1, DYNLT2B, MSL3, RPL15, LSM7, PLP2, SNRPB2, NREP, RPL5, SNRPF, ZUP1, C20orf96, UTP18, KANSL2, LRRC27, HTRA2, GPR19, KARS1, GPX7, PELO, ZNF277, COMMD2, WDR70, RPLP1, ARL4A, DAXX, SLC25A6, RPL13A, ZDHHC6, ADPRS, CNIH2, SEC22A, RPL8, ZNF691, HMGN1, GNL3, PHB2, C1QTNF6, MYNN, TUT1, MIIP, EIF3D, RAD51D, TRAPPC2, MED21, TRAPPC4, C1orf174, ARMCX6, DBF4, RTRAF, CCT8, GNG8, IGBP1, GTF2E2, RPLP2, KLHL35, RPL18, RPL11, SVBP, EIF4A1, ZNF140, ZBED5, WDR46, ERCC8, ISYNA1, CNOT10, RPLP0, METTL9, CCNI, ZNF461, PHF23, ANKRD49, ZNF610, CXCR4, RPS29, TEFM, CCDC167, MED18, PPP4C, MRPS6, COP1, THOC5, LYPD6B, POLR1D, NPM1, SEC61B, DEDD, PRPSAP2, YAE1, HMGN2, ITPA, DALRD3, ZMYND19, RPL32, CENPM, MRPL44, LYSET, CENPW, HSPA14, RNF113A, RPL23, TBCCD1, LRR1, CDC42, CCDC32, DUSP12, THRA, ATRIP, GJD3, CSRP2, RPS24, ZBED8L, RMC1, RPS5, TFB2M, RUVBL1, RPS2, QARS1, FSAF1, ZBED8, HBA2, RPL12, TK1, DERL2, HDHD5, TIGD7, EBP, CHIC2, EIF4A3, MTG1, GRP, BTF3L4, SLC24A5, TRMT61B, RPL3, DDX49, CPSF3, TP53RK, MAGOHB, HNRNPC, DGUOK, CCT4, RFC2, PHOSPHO2, SRR, MSANTD3, CCDC71, LRRC49, DNTTIP2, HBE1, PAK1IP1, RPL35A, EXOSC7, TMEM218, TRNAU1AP, GNPAT, RPL24, MED28, RSPH9, RARS1, RASGRP2, FASTKD3, NRM, FKBP7, RPL19, EEF1B2, SPATA33, HILPDA, RNF5, PDCD2L
Column: 12031_2015_641_MOESM9_ESM.xls-Sheet1-Unnamed_6

Genes (174): VASP, AMY2B, ANXA2, CIROZ, CNPY1, HVCN1, CTSV, KLK10, H2AZ2, SERTAD3, DYNLT4, IL16, RNASE4, SAP30L, BARHL1, TSPAN11, TTLL4, ZIC5, CTNS, CLNS1A, OTX2, TTC14, TUBB6, ZP2, CFAP300, RYK, WSCD1, HAUS4, SORBS3, TCEA3, BCL2L12, CCNJL, NEDD1, PDLIM1, BOC, FGF3, IRX5, ATOH1, EN1, NAGA, TFAP2B, NUDT5, PHF19, MMP14, EFHB, KISS1, RHOJ, HES1, ZMAT1, PODNL1, CDK2, DNALI1, ATOH8, CPLX4, SCT, DHRSX, SERPINH1, LYN, RIT1, PRSS8, EML3, SZRD1, PRKD3, H4C2, TMEM216, CRTAM, DEFB1, PLIN3, HMGB2, BBOF1, TRPV4, PTH2, HMSD, COL13A1, LAMB2, DYNC2I1, LRRC3B, TMEM72, C2CD4B, CLCNKB, H4C1, TP53I13, LBX1, PTBP1, CDH15, AJUBA, CLIC1, SLC12A4, RAB20, SLC4A2, HSD11B2, IRX3, DRC10, MCCC1, PRSS22, ANG, CALCA, CFAP141, EMP2, LRRC1, TCTN1, DPF2, COX6A2, CFAP210, CASC3, NUBP1, PIH1D2, ICE2, UCMA, IRX1, PPP1R42, GALNT5, CA9, SLC2A4RG, RIBC1, CDC42BPG, ZNF438, DAO, KCP, TNIP2, FAM181B, PAX6, GSTM2, TGIF1, MTFR1, ARAF, LAMC2, COL8A2, UNCX, IRX2, ESPN, EN2, CCDC134, PRPH, SMPDL3B, COL5A1, NECAP2, CFAP77, TGIF2, PAGE4, PNRC1, SPINK6, SALL2, HAND2, H4C16, FAT2, ITGB5, MYCBP, RBPJ, GYPC, TP73, PLIN2, SDCCAG8, CHRAC1, HDAC1, HMG20B, ACTL6A, RHBG, PAX3, PCP2, SLC28A3, CNN3, TMEM190, TXNIP, PDPN, SEPHS1, CD164L2, CLDN3, TLX3, LMX1A, IQCK, APOM, HADHA, PCBD2
Column: 12031_2015_641_MOESM9_ESM.xls-Sheet1-Module4

Paper: PMC4644211 (part 4 of 11)
